Paper: PMC6749051 (part 1 of 2)
Source: Rummagene, which extracts columns of genes from supplementary tables. Genes are given as human symbols even where the study used another organism, and not in the table's order.

Column: Table_1.xlsx-Table_S3-Table_S3_Clusters_of_ISDEGs
Caption: make our results more reliable, three analysis groups related to IAV infections were designed (**Supplementary Table S1**)  Click here for additional data file
Genes (1627): MYO1F FXR2 TFAP4 OAS3 CARD16 ALG10 ZNF578 PPIB EML3 TBL1XR1 UPB1 GP1BB GLMN PRKDC IFI35 SLC45A2 UGCG TNFRSF10D DAPK1 TMEM40 RAB33B PLIN5 LMX1B DCHS2 USP49 ITGAM LGR6 HDIP1 SKA3 TEAD1 KIAA1217 FCRL2 ARCN1 DHRS11 ZCCHC4 URM1 LYSMD3 NUMA1 LRRC27 GABPB2 UBQLNL IL17A LILRA1 STARD9 EPHX3 ELN CIMAP1B RANBP3 NPTN ARHGEF28 PLAAT5 MAPKAPK2 PPP4C TINAGL1 ELOVL1 EIF5A PRB1 ROM1 SEMA4B SEPTIN7 NUTM2D TDRD1 GBP4 TRABD KDSR USP5 CNOT11 COQ10B CHD1L ALPG RAP2A IQCJ-SCHIP1 FAR1 NRBP1 ADNP2 TRAF3IP3 NSMCE3 TES DDX42 TRIM14 TUBG2 RPL7L1 PLCH2 NTNG1 SFTPA2 MTMR12 PLA2G2D ACER3 ZNF680 DUSP26 PTK2B TONSL SYNJ2 SMCR8 POLE SEMA4A SUSD3 RFWD3 MAZ MYH14 ACTN1 OR2AG2 NBPF14 KRTAP10-10 GNAZ ANKIB1 TSPAN12 SKIL TLX3 NUCB1 LHFPL7 AGK MTURN KRTAP4-8 CAND1 FECH FURIN ITGB1 ASXL2 ARSK PXDC1 LRRC58 BSG FGFR4 OR7A17 DCST2 MSANTD2 SLC22A17 TOX3 RAB40C LGALS9C KCNT1 TLR3 ISG15 PARP4 PSMG3 IGF2R TTC14 IL34 EIF2AK2 BAG3 HDHD3 ZNF738 H4C4 DNA2 RERG CYP24A1 CCM2 EXOSC6 NADK2 KDELR1 HOXB3 SLC22A23 SLC35A5 DIO2 SCOC ARID1A ZNF492 HSH2D KRTAP5-2 OR10H2 GDI2 COLGALT1 PRSS36 KIF21A CDC42BPA KCNH2 ATXN7L3B WNK4 TRIM77 PBOV1 FAM131A ZNF479 B4GALT1 SLC67A2 OPRL1 TPMT ATG9A FSTL4 PIGY LMO2 NCOA5 NFRKB MSMO1 IFI27 CSK OR1S1 C17orf67 RAI14 BLOC1S1 GPR55 SPATS2 TAF15 SMIM5 TOMM20L ACLY RSAD2 LBH MTPN DBNL ARB2A PKN2 TCAF1 HELZ2 INPPL1 TMEM151A FRMD1 ZNF711 LRP10 PTK2 TRAPPC11 ZBTB49 TRIM38 PRR21 NUP160 H3C11 MARCKSL1 RNF19B ETV7 EIF1AY CCNG1 SRF CCDC68 PIAS1 PLPBP KRT32 CHRFAM7A DRD4 RUMY4 PAX9 ST3GAL1 THAP5 SPSB1 GLUD2 TMTC2 DTNA HIBADH KRT31 NBPF10 FXYD5 VASH2 SRP68 SF3B1 LCE1E SLC25A51 H6PD ILDR1 ESRP1 RNF180 NNAT BCL2L11 RAB14 MMP28 PARP1 SPTBN2 TNPO3 SEC61A1 FBP1 KIAA0319L KRT81 PPME1 MINPP1 HERC3 AUP1 ELAVL1 OTOF BAP1 APOL2 STEAP4 EHF ZDHHC18 PANX3 P3H2 GCLM KPNA1 POLD2 DERL1 UGT1A8 SAMD1 SCG3 HCFC1 ACIN1 TMUB2 DPH6 INTS5 ANKRD45 IFIT2 GLYCTK FAM135A KXD1 IRF9 SLC50A1 CYTH2 PCSK4 EXOC5 SMIM10L2A ZNF157 LONRF1 POFUT2 TMEM120B PABPC3 CSNK1A1 CAPS TRPM7 SGPP1 PARP10 ANKFY1 PSMB8 NFKBIZ GEMIN2 ZNF85 CDH7 ABI2 DDX11 CRLF3 APPL1 RASD2 HNRNPL FBLL1 CAMK2N1 KAT6B TATDN3 DYNC1LI2 SPIN3 SLC25A17 SMURF1 PPP2R1A MPIG6B TAAR8 FRYL WDR20 PCDHB13 DPYSL4 LAT2 GNA11 IQANK1 SEC24D LYG1 KCTD18 CASC3 CEACAM20 SLC16A4 PRPF4 CSNK1G2 RAB29 CATSPERG THAP12 CCHCR1 IFIT3 MARCHF7 AFF1 TOR4A LAMP3 ADAM33 MGAT5B AGER AP2B1 LHB ADNP PHB2 OASL RCN2 CTSC OR1D2 RCC1L GCG TP53TG3 SLC30A6 HMGN4 OR8D1 HMX1 JRK PPFIA1 DHX40 C11orf42 PPP1CA MZB1 LRRC57 ERN2 KRAS PNRC2 CDCP2 NAF1 ZNF367 SPATA31G1 LILRB4 SAA2 RNF224 MRPL38 KRTAP10-2 LRRC10 PATL2 FBXO3 PIAS4 USP28 INHBC ZNF727 WDR82 TNK1 EDA2R MTM1 OR2B2 LRRN2 B4GALT5 GALNT2 TM9SF1 TMPO OR5L2 RRM2 SLC15A3 MAT2A SLC39A6 COX20 FGFRL1 MORF4L2 PRR16 C1orf115 ITGB2 SMAD4 NMUR2 C2 SLC1A5 GPR119 TRHR RBM20 ACTL8 CFL1 DLG1 PRRC2A METTL14 PAPOLA FOXK1 HERC6 OTOA STAT1 PUM2 LRIF1 ARPC1B SMARCA2 RBM15B ALKBH8 ALCAM SDF4 TRIM5 CCNG2 MAGED2 OR4X2 EP300 ESYT1 HEXD RNF20 TTLL4 LANCL3 USP18 PIKFYVE SELENOT CDC14B BCL9 CNN2 TAX1BP3 RNF216 TRIM23 SULT1A2 CROT KIF2A MMP17 MRGPRE GPR88 CXCL8 UNC119 IDO1 IPO7 CHD2 MOV10 BAZ2A TMIGD2 HUWE1 UAP1 PRMT3 HEPH PITHD1 LRP12 FAM181A EI24 NFE2L2 GARIN5A POTEE ARNT KRTAP3-3 SLC25A34 PI15 EXD2 ASIC4 FOXN3 CHPF2 VBP1 PARP14 UTP4 EVPL ABL1 STIL TACR2 PEA15 COMT ABHD3 SNCB PJA2 DZIP1L RBM11 PKN1 E2F4 ANP32D KRTAP9-1 PLSCR1 ZBED1 ATF3 HAP1 TMEM140 FAM3C RASD1 ALKBH5 RBM47 MAPK9 EXOC6B CDC34 SERINC2 PLAAT2 MKI67 ENC1 CAPZA2 MAD2L1 SLC7A5 CDYL PCGF2 CDX4 ACER2 KDM1A ATPAF1 ASAP1 DHDH MIMS1 CDK14 OPN3 TIMM44 KIF21B DBF4 LRP1 XAF1 RHBDL1 ARMH3 ACE2 WBP2 PDIA6 MAGEA6 MTERF1 ADPRH MATR3 CIITA LYNX1 MAN2C1 TCF15 PABIR3 KCNK15 CLUH DCAF12 DCT CYP1A2 IFI6 GTF3C1 TIPE1 NADK GPR160 TRANK1 NEGR1 NCS1 CAV3 ARHGAP35 TXNDC15 KRABD2 ADAM7 MATN3 LZTS3 GRIN3B DDX60 ZNF469 BBX IRAK1 CASQ1 NEO1 GNAQ KATNB1 FAM91A1 ARHGEF15 ACSL3 POTEM CDK2 PPM1H PIK3R1 DHX58 HNRNPH2 CACNA1C CERS3 BCL2L1 HYOU1 SSR2 PDZD4 ACBD3 APH1A CLTRN ZCCHC2 TUBA8 HCRT H4C13 KRTAP19-2 TAP1 HNRNPA0 RAB5A GAPT SPMAP2 RBMXL1 GLYR1 ZNF709 NFYA OR10G2 ZNF430 ANLN TBC1D32 BCL10 KIAA0930 SGSM2 ADAT2 IFIH1 CXADR PGBDF LSM4 APMAP ADAR LRCH4 ARL6IP1 RAB5B EHBP1 CMTM1 GEMIN5 VDAC3 OLFM4 CATSPERH SOFU1 UHRF2 BORCS8 IFT22 LRRD1 SRP9 RPP30 KCNQ2 DBNDD1 LGALS3BP MAFK NKAPL RYBP CASP8 CLK3 ELK1 PPIAL4G PATZ1 SNRPB ST14 YWHAE ZHX1-C8orf76 KLF17 ITSN2 ARID4B TP53INP2 PCMTD1 TNFRSF25 SUPT16H PML PNPT1 MFAP5 UBD ABCA2 TGIF2 PHF20L1 CHST14 TMEM201 FBXL16 CEP85 LINGO4 APOL4 OR8D2 IPO9 CLEC11A ERICH2 LONRF2 MIF4GD MTA1 PBXIP1 NAA40 CDH2 ARMC9 GJB4 CCND1 AHCY HCRTR1 RAB4B PDS5A DAB1 RAC2 EPB41L2 PCDHGB1 CCDC47 CYP2J2 XDH RBM25 SOX9 ZNF90 RREB1 XPO1 NT5DC2 SLC44A4 ZNF566 TCEAL2 GALNT18 SAMD9L CDK20 EIF3G KRTAP4-11 WSB1 PROM1 OR51G1 GBGT1 LDLRAD3 SIGLEC16 ANO8 MYBL2 DSG2 CTSD CIC RTBDN PDIA3 MLLT10 NOL6 PRDX3 USP6 BTN1A1 MAG SP140L SIAH1 TRIM2 NEDD9 TNRC6C FBH1 ZFP3 ARSJ PPP1R11 WDR17 RBFOX2 RTP4 KIF19 MED29 STXBP2 PSENEN CST3 NPHP4 TM2D3 GNB2 PFN2 ZBTB18 BECN1 PCBD2 LPCAT4 EXTL2 COL27A1 TBC1D17 FAM156B NUDT19 C8orf58 GGT1 ZMAT3 BTN2A1 KDM2B ICMT RTN3 MRPS18A XPO6 IST1 AURKB POTEF KLF8 IFI44L MRPS27 TBC1D3B UBE2G2 AMPD3 ADGRD2 TRIM10 CD177 EOLA2 INO80 SRSF9 CRIP2 TTC12 OSBPL8 KRTAP19-5 API5 C20orf144 NEURL1 ACTN3 RNPS1 FLYWCH2 AGPAT3 RNASE4 TRPC6 IQCN CPLX2 RBM3 ACTN4 RCC2 ATOH8 AP5S1 ZAN PIK3AP1 TOLLIP TPM1 ZC3H13 SLC30A9 GPATCH1 MT2A ZFP91 HOXC4 OR10J5 GNB1 ZNF800 PITX3 CLPTM1 NPHS2 SLC25A53 SF3B4 TNKS2 LSM12 GPAT2 SMIM12 NR4A1 THBS1 KRTAP10-8 DTX3L ANKRD36 USP8 TOMM70 FAP HERC5 TJP2 GSDMC KRTAP5-4 P2RY2 CAV2 TLCD4 PLCB3 PSMB9 AMPH LUZP1 DST PRRG4 ENO1 IFI16 ERGIC3 PCNX2 MOG CAPN1 ABHD2 IQSEC3 TAF2 CARMIL2 NTRK3 DAAM2 DDX3X KRTAP11-1 APAF1 CAP1 ADSS2 MAF1 NAPA FEM1A USP44 USP9X TSNARE1 PARP12 VPS53 OR5K3 DEPDC1 SLC6A6 PTBP1 SHOC2 WASHC2C TMEM221 MAP4K3 SMARCD2 IFIT1 GOLGA6C PTK7 NBPF6 MAN1B1 HCST PRUNE1 TNFRSF12A LDHD UBE2E1 GLO1 MDN1 TRPM3 UMODL1 NEUROG3 OXTR AP2A1 MANSC1 DNAJB14 RB1CC1 ARF1 CDIPT CEBPZOS IFIT5 MAP9 ASIC2 REC8 ANKRD37 SNX9 CLINT1 MRPL57 SPAG1 KSR2 STIM2 ZNF808 LRP11 PFKL NECAB1 CLN8 R3HDM4 DCAF8 OAS1 CTCF FUS ISLR2 EDIL3 HRH2 SVEP1 PPTC7 SMR3A NRSN2 SIRT7 STAG1 MCU KANK3 HINT3 TENT5A PEF1 FIGNL1 COMMD2 LDLRAD4 DDOST WDFY1 SRSF12 TLN2 CEMIP2 FOXP1 METTL25 ATP10A ELF2 COL10A1 PRMT1 ZNF429 CCDC107 LONP2 CASTOR1 NFE2 CNTNAP3B CT55 SHKBP1 KDM1B IDH3A GPSM1 PPP5C TMED7-TICAM2 PRKAG1 BRMS1L IL1R1 ERMP1 SNRNP70 FZR1 ZNF76 ERLIN1 LMAN1L EPHA2 G6PD HPCA FAM193B IRF2 CCN2 GGN PCDHA5 KCTD5 RINT1 GPC3 MFHAS1 SLC9D1 CDKAL1 TLE6 GLUD1 CD79A RPL27A SP110 GOLGA8T GLCE PRKACA C5orf22 KDM2A QKI CT47A11 SUSD4 CCL24 SDC4 IRF7 KCTD14 RMND5A EPS8 LMAN2 HIF3A CCDC117 TGFA ATOSB MLF2 OR6K2 AKAP10 GBP3 SLC39A10 TBC1D4 ABHD13 RPL36A-HNRNPH2 IL1RN CNTRL ADD1 CCT6B GRIK5 NEK7 SLC22A31 ARHGEF2 TMEM47 MOCS3 ZNF43 UBQLN4 RBM43 ZNF217 CAB39 AP1AR SPRR2E PGPEP1 HPCAL1 CD9 MPDU1 MX1 GRIA4 H1-2 SFXN4 FAT3 MN1 ILRUN KRTAP10-12 TAGLN2 UBE2L6 CD46 SLC35G1 SLC15A4 TRPC4AP TMEM52 CHD1 AXIN1 FGF1 WDR1 UBXN4 USF2 COPS7B LENG8 NT5C3A PRCC MRGPRX4 LMOD1 TMED9 CMPK2 SLC17A7 FREM2 ITGA3 BARX2 SIGLEC15 STIP1 KLK3 MS4A5 THOC1 CPEB1 FLYWCH1 ZBTB3 PTGES2 FOXI2 ZNF644 UBE2E3 GSPT1 TTC36 CORO1C C9orf153 HMCES L1CAM MYEF2 GALNT11 GRK5 RFC3 PHACTR2 AKT1S1 TVP23C SS18 GBA3 STPG3 CCR1 DCAF1 APOL6 CTAGE1 SEL1L ETV4 ELF3 IL22RA1 RNF213 WFDC9 ENPP1 KRT73 RASGRP4 BST2 LRRTM1 GET1 CIMIP5 FMO1 USP21 OPN1SW NCAM2 OR7G2 H3C10 RARB ATP2B1 ABCD3 SECTM1 EPSTI1 NEK1 ARHGEF1 DAGLA GLTP ART4 PHF11 DEFB129 TNFSF10 CFAP276 CABP7 SUN3 LTN1 SLC39A7 PPFIBP1 ATP11B IFI44 GRINA NECAP1 CHD4 LAP3 M6PR RASGRP3 SIK2 NCOA7 OAS2 FTHL17 KAT7 OR52I1 TREX1 PLEKHA4 PITPNM3 MED28 CIRBP TMEM170B KRTAP10-9 C5orf58 CYP3A43 DPT CRNN APEH DBR1 IFITM3 EPHB2 PPP1R14A TRA2A PPM1A SLC16A11 CSN1S1 RGS5 LRCH1 TSSK1B ELP1 CIP2A GYPA GOLPH3 PNISR CDC73 MS4A1 TP53TG3C TRIM21 IFITM1 SMARCC1 ITGB6 ZNF418 SNX33 KLHDC3 OTUD6A ASPNAT GABARAP HNRNPAB JUP H3C4 ZNF676 GATAD2A MICALL1 PITPNM1 RUMY1 FAT1 SLC18A3 SUN2 CENPP ASTN2 FCN3 SAMD9 PAX4 TIFA ASB10 RAD51AP2 COPS8 LRATD1 SGTA TPBG OBSL1 NEK2 RNASE13 RAP1GAP2 ZNF714 LMAN1 RIN1 TTYH3 SP140 ZNF254 SIRT2 BTNL8 TGM6 DNM2 TECR DTX2 AMZ1 SDHAF4 ZNF468 PTP4A2 STOML2 SHFL RNF8 CAPN5 SAMHD1 COPG1 ZGLP1 RANBP6 DDX3Y SOX4 NFATC2IP RHOC NYX UGT3A1 KIFC1 LITAF EGLN2 HNRNPCL1 ISLR PDGFA MT3 SHQ1 IL9R ZNF319 BTG1 WNT7A SRCAP FBXW4 ETF1 UBE2D1 P2RX3 ZNFX1 BPNT1 RDX HHAT KIRREL2 FCER1G EDEM1 TRIM25 TPD52 TRAPPC3L TMA16 BATF2 PRKCSH ALPP RAB12 FOXI3 NLRP14 CCDC61 SECISBP2L KIFC3 NBN CNN3 TOP2A SLC30A7 CDR2 TOB1 TXNRD1 ZNF853 STAT3 CRABP1 ATP2C1 SLC3A2 KRTAP6-3 SPTBN4 ZBTB6 GJD4 FAM131C RABL2B ZNF451 MAP4 DNAJC18 GBP1 FAM178B SYTL2 NMI ADCK2 GPR37 TBC1D22B LGALS9 MED1 RDH13 GRAMD1A GNPDA1 THOC6 EFNB2 NGEF AGRP MED23 ZNF281 ERG28 TOMM40 CREB3 NLRC5 COQ8B ACP7 RNF113B ERLIN2 RGL2 LTBP3 ZNF763 NR5A1 NCALD PGRMC2 H3C12 ADAMTS1 GFRA4 ANKLE2 ARIH1 CREB3L1 FOXRED1 ZDHHC7 UXS1 XPOT SPEM2 CCNK PCDHA7 PACSIN2 IFITM2 BMP8B BTBD10 RBMY1B CERS2 SV2A TMEM82 TRIM34 TTC4 TAF11 DDX39B PTCH2 SH3BP5 KLHL22 ZNF737 CRIM1 TMEM231 HMGB1 JADE2 ACTR1B CD8A IGFBP4 TBXA2R CDC42EP3 ARVCF NRBF2 ARID4A CLHC1 FRS3 RARRES1 TOP1 FADS3 SNAPC3 MRTFA CFAP184 YARS1 CAPN7 TRNP1 SLC39A1 EEF2 HRH3 DNAJC5G IGFBP3 HHEX TRAF7 OR10P1 ZNF736 MSX2 MDGA1 FMNL2 SLC71A2 ETS1 ACBD4 NUTF2 SERPINE2 CHSY3 ACKR1 RNF169 DUSP5 CAPN10 H3C7 NUP210 SIRPB1 NANOS1 DISP2 OR1J4 PARP9 SLC34A3 RASA1 CNOT12 SPIRE2 S1PR3 BCL7B PRR19 GMPPA PF4 AIDA H1-10 KRTAP19-8 F2RL3 ENSA LARS1 PEBP4 CXorf38 GPRC5A SLC25A22 NUP98 TDRD7 STAT2 NMD3 PIK3CB DPYSL2 DDX60L FAT4 TFAM NBPF3 ZNF732 SUPT20H BCL9L POT1 NUDT15 CBX2 UCP3 RPN1 ELOF1 CANT1 USP43 TYW1B ZNF639 GPX7 HES1 DCTD LRRC41 ZNF675 ARGLU1 RADIL RIGI KBTBD11 COPE ICOSLG MUSK APBB1 CDC14C DVL3 PALM2AKAP2 SLC19A3 RAB11B WDR48 CLDN7 ATP6V1E2 XRN2 SPTLC2 GLE1 PSMD3 CPNE2 MT1M ANK2 TMEM121 ACAP2 CERK PDGFRL CGB2 TSPAN13 TBKBP1 SNRNP48 CRHR2 TTC31 GRID2IP SLC14A2 SH3GLB2 CDKN1A FAM168B MT-ND1 ZC3HAV1 EIF4G1 DEFB132 TMEM165 OR7C2 PTPN9 VEPH1 GALNT12 GCH1 SLC35B3 ATG16L1 MYL9 UTP20 CZIB DNAJC22 RAPGEF3 KRTAP10-5 RNF40 CRACR2B TPBGL PTGES3 GOLIM4 ATP6V1B2 IFFO1 RORB DUSP3 IL23A PPM1K ACTBL2 CD300LB GRIN2A SEC16A ARX ZNF844 CEPT1 MINK1 OR4A15 SPINK13 IL18RAP CNIH2 SMPD3 POFUT1 ISG20 MAT2B SEPTIN6 TRIM22 FGF2 WAS DIS3L2 SOCS3 ARHGAP4 SLC7A6 STK38 MX2 FMN1 ZIC4 NKX1-2 VCY CD74 SH3BP4 TCEANC2 CRK CDC37 PSAP NPEPPS GCFC2 NSG2 SLC2A10 CHIT1 PNO1 MSL2 ZNF527 SLC12A5 AKR1C4 TRIP10 SLC5A6 TFF1 HCN2 EHBP1L1 LASP1 CCNY SPRED2 LGMN ECE1 ALDH1A2 CALU GLUL LY6E FUBP3 RNF10 SLC4A2 SMS ITPRID1 CD99 IL4I1 RIC8A KLK2 TUBB

Column: Table_1.xlsx-Table_S4-Table_S4_Coefficients_from_LASSO_model
Caption: make our results more reliable, three analysis groups related to IAV infections were designed (**Supplementary Table S1**)  Click here for additional data file
Genes (1462): MAN1B1 CD8A PALM2AKAP2 MAGEA6 TDRD1 ELN CACNA1C PGRMC2 CRLF3 KRTAP10-9 TM9SF1 ALPP LRRTM1 PCDHA5 KRAS AURKB RSAD2 G6PD OR5K3 EGLN2 TMEM221 FAM193B IQCJ-SCHIP1 ATG16L1 PARP10 SPIRE2 SDHAF4 UGCG PRPF4 DBF4 ADSS2 PPP1R11 PFKL ADAMTS1 IL34 DHX58 SPRR2E PRKACA NCOA7 SLC39A6 PPIAL4G MTPN PTGES3 PRKDC NEK1 MANSC1 APOL6 KRT73 NNAT SMARCD2 SLC25A51 BST2 WNK4 LSM12 PTK2 RNF213 SLC7A5 ZIC4 ERLIN1 LINGO4 SLC19A3 ITGA3 GALNT12 RNPS1 ATPAF1 HSH2D GSPT1 NMD3 CYTH2 KIAA0319L MT2A PARP14 MTURN TPBGL AKT1S1 SAMD9L MX1 AHCY IL9R JRK RPN1 TMEM40 ERG28 SMARCA2 PGPEP1 ITGB2 ZNF736 CBX2 CDC14B DCAF1 USP5 ERMP1 TRABD CANT1 SVEP1 SIK2 COPS7B FCN3 CDC37 DCTD ATOH8 CFAP184 SELENOT MATR3 GET1 MED28 PTBP1 TLR3 NPEPPS LHFPL7 KDM1B RNF19B PNRC2 TRANK1 GFRA4 COPE TRAPPC3L TBC1D4 DPYSL4 SOFU1 NTNG1 SHKBP1 MINPP1 TRIM38 NUDT15 GLYCTK UAP1 PRMT1 SLC25A34 IFITM2 KIF21A CASQ1 CLHC1 TRA2A C2 WBP2 CHSY3 PNISR LGR6 FAM156B OXTR ZNF763 FGFR4 TAGLN2 KIRREL2 ALKBH5 SPEM2 TAF15 PRRC2A ICMT GALNT18 EPSTI1 CRABP1 PPFIA1 CEPT1 BAP1 ATG9A TTC36 CGB2 SNCB SLC22A23 SIRPB1 USP8 EVPL CYP1A2 RCC2 MAGED2 KBTBD11 RANBP3 TRIM21 ZFP3 SMIM10L2A GPAT2 RTP4 HIBADH GNB1 LGALS9 DNAJB14 ZNF844 ABHD2 TMEM231 ACTN3 NECAP1 M6PR HMGN4 HEXD AGRP WDR20 CRIP2 CNIH2 FAM168B RASD2 RIC8A CAPZA2 TMEM140 IQSEC3 AIDA COL27A1 OTOA ZDHHC7 OR5L2 EXD2 NBPF3 IL23A ANLN TMEM82 CDK14 HERC5 CASTOR1 ENSA DUSP5 SMPD3 NUDT19 NEK2 IFITM1 TAAR8 PBOV1 ACER3 CHPF2 KLK3 NUTF2 TRIM14 EHBP1L1 ZNF578 STEAP4 IGF2R USP6 TMEM47 NMUR2 NT5DC2 KRTAP5-4 ABCA2 CCT6B ZDHHC18 TSNARE1 GNAQ CFL1 TRIM34 MTM1 HAP1 LSM4 UBXN4 KRTAP10-10 LBH TRPM3 TBC1D22B KDM2A BTN2A1 SUSD4 RGS5 ADAM7 TOP1 ATP11B TMEM201 WAS GLUD2 MFHAS1 CCNG1 POLE GOLIM4 ABCD3 LONRF1 EIF2AK2 ZBTB6 SEL1L TCAF1 MORF4L2 TGM6 ACTR1B MGAT5B B4GALT5 KPNA1 CMTM1 PRR19 GPR160 SLC9D1 IFI44L DHDH PDIA6 BMP8B WDFY1 SCG3 COQ10B SEMA4A ADAT2 POTEE CCM2 INHBC FECH SGTA RNF224 USP49 TGFA ST14 RADIL XPO6 DAPK1 H1-2 OR4A15 OR2B2 CASP8 TRIM23 PNPT1 PARP9 GRAMD1A FIGNL1 TAX1BP3 MPDU1 CAPN10 IRAK1 PFN2 B4GALT1 COX20 MINK1 ARF1 ATOSB DAAM2 ERN2 PSMG3 MOG MRGPRE PF4 RAP1GAP2 KXD1 LONP2 ERLIN2 CHST14 COPG1 FMO1 GJB4 SLC39A1 GRIN2A GSDMC LY6E FAM131C EDA2R RERG SNRNP48 SUSD3 CAB39 PRSS36 TM2D3 CATSPERH TNFSF10 CAPN7 DCAF12 CPNE2 ARCN1 CYP24A1 FBH1 LONRF2 CDC42BPA MDGA1 NEDD9 TRAF3IP3 HERC6 ANP32D GCG FGFRL1 CCNY SLC3A2 EOLA2 MICALL1 KRTAP4-8 IL1RN CCHCR1 RNF40 ARHGEF2 DCHS2 APOL2 IRF7 ITGB1 VBP1 ISLR KRTAP19-2 LANCL3 RNASE4 SMCR8 LCE1E POTEF DAB1 CDKAL1 TOR4A EPHB2 LRRC41 KRTAP9-1 FOXRED1 DHX40 LRCH1 ARVCF LRRC27 EFNB2 SULT1A2 CDIPT ITPRID1 ITSN2 ZMAT3 ZNF418 POFUT1 ANO8 OR1D2 CLPTM1 ANKFY1 SLC30A7 TLCD4 CTSC SLC4A2 OR2AG2 CCDC68 APMAP RINT1 XAF1 RASD1 CDYL PEA15 DEFB132 SEMA4B CIRBP ZC3HAV1 SLC39A7 PCMTD1 FRMD1 TRPM7 AP2B1 KIF19 H3C12 OR8D1 ACER2 SYNJ2 STIM2 RHBDL1 GRIA4 TOP2A RTBDN API5 CLEC11A GLYR1 EPB41L2 ARHGEF1 PEBP4 DSG2 ACIN1 FUS TTLL4 ISG20 GLMN ACTN1 PRKCSH HCST OTUD6A ARHGEF15 GRK5 TRNP1 SS18 SRSF9 LAMP3 KATNB1 PAPOLA CTAGE1 BCL7B GPX7 ALG10 WDR17 TENT5A FBP1 ACTN4 CZIB IFI6 TNFRSF10D NLRC5 DIS3L2 HPCAL1 SLC14A2 ITGB6 MAN2C1 EXTL2 ARMH3 EIF5A AGPAT3 CEMIP2 SIGLEC15 KRTAP10-5 TOB1 LDLRAD4 KRTAP10-8 DZIP1L KDM2B SLC1A5 POTEM DNAJC22 SGSM2 BORCS8 CAMK2N1 TNK1 NLRP14 ZFP91 BAG3 TRIM77 COMT OR7C2 S1PR3 ACKR1 RRM2 OR6K2 SGPP1 XRN2 CYP2J2 ZNF430 STAT2 FLYWCH1 KRABD2 NBPF10 VASH2 SHOC2 GDI2 SCOC SPAG1 GGT1 ZNF853 PIGY ERICH2 LRP11 DNM2 SIAH1 TRAPPC11 JADE2 RPL7L1 FCER1G FAM181A CAP1 KRT81 MRPL38 TRIM22 LRP10 TMEM170B RAB33B IRF9 SPTBN2 SHFL ZNFX1 SPATA31G1 CSN1S1 KRT32 UXS1 RYBP MMP28 ASXL2 UTP20 KCNH2 ARL6IP1 ANKIB1 ANKRD36 DUSP3 CCNG2 P2RX3 RAP2A NADK COPS8 CEACAM20 RUMY4 MAP9 TTC12 HNRNPH2 WASHC2C CALU ARHGAP4 CLK3 FMN1 AP2A1 SMR3A RMND5A KRTAP5-2 OPN3 FSTL4 DPH6 FRYL ANK2 OR7G2 H3C11 DDX39B BLOC1S1 EPHA2 DERL1 FAT3 RBM11 TCEANC2 HRH2 SAA2 PKN1 SLC17A7 GABPB2 UBE2E1 LRP12 PNO1 GBA3 SLC6A6 DDOST MAT2A GEMIN2 SPSB1 IL22RA1 CARMIL2 PCSK4 ZNF714 ZNF254 NCAM2 IFI44 CRHR2 UCP3 WDR48 PTCH2 UBE2E3 MDN1 ACTL8 PPTC7 TRPC6 CSK MSANTD2 DEPDC1 PI15 GAPT NSMCE3 MKI67 WDR82 DNAJC5G PSENEN PDGFRL CD177 SPINK13 AMPD3 WNT7A HHAT TOMM20L NCALD UBQLNL ATP2C1 RBM3 DNA2 C9orf153 PPM1A CD46 TMED7-TICAM2 CRK UTP4 KCTD18 AMZ1 TREX1 MS4A1 FAM91A1 CLUH POT1 CCDC47 LTBP3 ALDH1A2 RNF20 GLO1 PDGFA IFT22 UBQLN4 CD9 CIP2A ZNF676 APEH C1orf115 TRPC4AP UGT3A1 TBC1D3B CNTNAP3B INTS5 SV2A CPEB1 SMURF1 TBC1D17 DAGLA TTC4 UMODL1 EEF2 EI24 ZC3H13 AXIN1 IDH3A PSMD3 PLAAT2 EML3 GRIN3B CNN2 DST OLFM4 AKR1C4 FXYD5 ADAM33 MT-ND1 DUSP26 TUBA8 ENC1 CDC14C IGFBP3 KRTAP11-1 LAT2 FUBP3 TNPO3 GPC3 MT1M ECE1 KANK3 FBXO3 TMPO NTRK3 GARIN5A CAPN5 APOL4 RARRES1 RHOC BCL9L PRMT3 ACAP2 GJD4 SECTM1 IFITM3 COMMD2 EDEM1 ICOSLG H1-10 SIGLEC16 MRPL57 PRCC CRNN PJA2 SDF4 PIKFYVE TRAF7 H4C13 SUN3 LMAN1L HELZ2 SLC15A4 CHIT1 MYH14 KRTAP3-3 LYNX1 CCDC117 CXADR LYG1 DCST2 R3HDM4 ARIH1 MAPK9 ASAP1 MIMS1 LUZP1 RIGI GLUL SLC34A3 CARD16 PKN2 PLEKHA4 PLPBP LASP1 KIFC1 BBX LMAN2 KRTAP19-8 ABHD13 CDH2 USP43 ILDR1 RANBP6 ZNF527 LZTS3 CYP3A43 ELAVL1 PIK3CB PARP4 NCS1 CFAP276 CCDC61 VCY MTERF1 OR1J4 SLC2A10 PITHD1 PML GGN ZAN HEPH CIMAP1B RBMY1B MRPS27 THBS1 GTF3C1 ASB10 SNX33 ACP7 TMEM52 KLHL22 RABL2B PLCB3 RBM25 TSPAN12 ARPC1B ILRUN CT47A11 CAPN1 RBM43 ART4 THOC6 KDELR1 OASL NRBF2 DHRS11 SLC15A3 IQCN GBGT1 DYNC1LI2 MYO1F SLC12A5 MZB1 ZNF469 UGT1A8 SLC39A10 APAF1 DBNL NPHP4 HNRNPCL1 ZNF808 PHF20L1 PCBD2 TRIP10 OTOF SLC25A53 ZNF675 FREM2 PCDHGB1 LPCAT4 TNKS2 TLE6 SP110 TMTC2 PPIB CAV3 PARP12 LGALS3BP ARHGEF28 TNFRSF12A OR52I1 ZNF680 LRATD1 NEURL1 SPTLC2 RAI14 MT3 ZNF43 GOLPH3 RNF180 POFUT2 COLGALT1 QKI SAMD9 PIAS1 GABARAP PHF11 SLC45A2 GLCE KCNQ2 TBL1XR1 TP53TG3C ESRP1 FGF2 FAM178B PSMB8 RAB12 PTK2B GNA11 ARB2A ATP10A KRTAP10-2 TP53TG3 SIRT7 PPFIBP1 ATP2B1 SKA3 KSR2 ITGAM USP18 PSMB9 ZNF800 ZNF709 RDH13 EXOSC6 C5orf58 NKAPL CT55 NAA40 NOL6 RASA1 PHB2 IPO7 GYPA RNF113B PDZD4 DRD4 OAS1 SNRPB IL1R1 OSBPL8 TRIM2 ACTBL2 LHB SPIN3 WSB1 NFKBIZ SNAPC3 MRPS18A CENPP ACLY CCND1 SHQ1 PABPC3 SH3GLB2 ARSK RDX NEGR1 SLC22A31 PPME1 LRRC57 MARCKSL1 CRIM1 VEPH1 TAP1 KRTAP19-5 CEBPZOS GRINA MATN3 IFIT1 CDCP2 MS4A5 KCNK15 MFAP5 PTK7 TVP23C HUWE1 IPO9 SECISBP2L TPM1 XDH RAB4B TOMM70 ALPG FADS3 AP5S1 PCDHA7 RAB40C ISLR2 RGL2 PLAAT5 URM1 GOLGA6C GRID2IP ASIC2 ZCCHC2 UBE2G2 HCN2 NBPF14 CDK20 TACR2 MX2 AGK MSMO1 USP9X ZNF479 FAM135A BSG RASGRP4 KCTD5 RUMY1 MAT2B RPL36A-HNRNPH2 HINT3 KLHDC3 DBNDD1 SYTL2 ABI2 SSR2 FURIN TCEAL2 ARSJ IFI27 AMPH IFIT3 ANKLE2 FAT4 DPT MTMR12 ADPRH MOCS3 C20orf144 ARGLU1 CD74 OR1S1 SLC50A1 GMPPA DCAF8 GPRC5A INO80 MAD2L1 PRB1 GPR119 ABHD3 RAC2 FAP TDRD7 NCOA5 SOCS3 TTYH3 CHD1 TTC14 MPIG6B SRSF12 CHD4 PCDHB13 RAB14 SLC71A2 CABP7 OR10P1 NT5C3A ZHX1-C8orf76 MAP4K3 KRT31 SLC67A2 SLC30A6 UHRF2 ST3GAL1 ZNF644 DEFB129 SFTPA2 FMNL2 TRIM10 CERK NANOS1 LILRB4 GPR37 KRTAP6-3 RTN3 SFXN4 CNOT12 CLN8 PCNX2 SRP9 ADGRD2 RAB5B ZNF468 TMEM120B PTP4A2 UNC119 PRKAG1 DDX60 CNN3 PXDC1 ACSL3 FAM3C OPRL1 CAV2 THAP12 ELP1 PLIN5 CCDC107 NGEF BPNT1 TMEM151A RBMXL1 SPATS2 CD99 ASPNAT MRGPRX4 CDH7 DCT ZNF727 SDC4 VDAC3 KRTAP10-12 PTPN9 GEMIN5 ZCCHC4 PDS5A NEK7 NUMA1 PHACTR2 ANKRD37 GPR88 MAPKAPK2 KDSR H3C4 OBSL1 RNASE13 LGMN APBB1 ISG15 FBLL1 GOLGA8T CAND1 TMEM165 DDX3X NUTM2D YWHAE EXOC5 GCLM TINAGL1 FAM131A RFWD3 CORO1C BECN1 ASTN2 TIPE1 TES LRRC10 TSSK1B GALNT2 CNTRL OR51G1 P3H2 SH3BP4 PRDX3 HMCES NAPA UBE2L6 TPMT ARID1A EIF1AY XPOT PPP4C OR10H2 ADAR GNB2 FAR1 APH1A CDR2 REC8 RFC3 RAB5A RAB29 TPBG IL4I1 SLC16A4 SAMHD1 LILRA1 MAG KLK2 METTL14 LRIF1 ROM1 SLC35A5 CSNK1A1 TMUB2 TECR ZNF737 CNOT11 LAP3 HPCA RBM47 CAPS GLTP LENG8 IFIT2 RNF216 CASC3 NSG2 UPB1 LRCH4 TONSL DLG1 CIMIP5 SEC16A HNRNPA0 PEF1 ATP6V1E2 PUM2 SPRED2 ZNF451 CLTRN SEC61A1 HCRT BCL9 UBD SMS HDIP1 SRP68 CDC34 PROM1 GLE1 EPHX3 ZBTB3 TXNRD1 UBE2D1 NBPF6 TATDN3 LYSMD3 RPL27A ACE2 KCNT1 PRUNE1 PIK3AP1 KIF2A PRR21 NRBP1 ZNF732 RNF8 BRMS1L TRIM5 PPP5C HCRTR1 YARS1 CLDN7 BTBD10 FEM1A RCN2 RPP30 STK38 RASGRP3 PRR16 GRIK5 C5orf22 IFFO1 NPTN TUBG2 IFI35 ZNF429 ZNF319 DIO2 STXBP2 TLN2 EHBP1 CROT ATXN7L3B CCN2 PPP2R1A ARMC9 SLC18A3 ATP6V1B2 PIAS4 DDX11 PGBDF DDX60L OR7A17 SLC35G1 ESYT1 TOLLIP KIFC3 XPO1 GBP1 ACBD3 TJP2 TOMM40 IDO1 TNRC6C H3C7 AGER MMP17 ERGIC3 BCL2L11 NECAB1 ALKBH8 L1CAM SMIM5 GALNT11 RCC1L TTC31 IFI16 APPL1 SLC22A17 POLD2 CDK2 LRRN2 DTNA EPS8 PTGES2 KIAA1217 FZR1 GPATCH1 WFDC9 CD79A NUP210 PBXIP1 HRH3 DDX42 THAP5 MED29 CEP85 AP1AR ENPP1 STOML2 IGFBP4 ZNF738 HYOU1 NAF1 LGALS9C SP140L KIF21B PLCH2 DBR1 FBXL16 AUP1 MSL2 PPP1CA SAMD1 TNFRSF25 FOXI3 CIITA SERINC2 KAT6B FBXW4 STAT1 OAS3 SLC25A22 CATSPERG STPG3 TUBB TRHR ANKRD45 STAG1 PANX3 H3C10 BTNL8 GLUD1 DISP2 ACBD4 SLC44A4 IFIH1 USP21 LRRD1 TBXA2R CST3 PITPNM3 PSAP TBC1D32 OPN1SW MYL9 RBM20 CTSD TMA16 PPP1R14A CXorf38 FLYWCH2 CLINT1 NBN MIF4GD MARCHF7 PIK3R1 BCL10 METTL25 ZBTB49 KCTD14 DTX2 GNPDA1 LRRC58 TMED9 TBKBP1 GP1BB INPPL1 THOC1 AKAP10 SLC16A11 RIN1 PACSIN2 MLF2 CHD1L C8orf58 RAPGEF3 P2RY2 RNF169 GBP3 IQANK1 ARHGAP35 LRP1 SIRT2 DVL3 DNAJC18 COL10A1 BTN1A1 USP44 CPLX2 MOV10 OR8D2 NMI VPS53 CCL24 CXCL8 NFATC2IP SLC25A17 PPM1K PPM1H SNRNP70 DPYSL2 PATL2 LTN1 MUSK CCNK CHRFAM7A IFIT5 KRTAP4-11 MCU TIMM44 LDHD WDR1 DTX3L MAP4 EIF4G1 RBM15B NYX MED23 BTG1 STIP1 IL18RAP SPMAP2 C17orf67 OR10G2 TXNDC15 NUP160 EIF3G GPR55 FAT1 ELOVL1 BCL2L1 KIAA0930 CSNK1G2 OR4X2 ARID4B PRRG4 GBP4 HERC3 GNAZ JUP OAS2 OR10J5 IST1 CD300LB FRS3 RAD51AP2 CMPK2 F2RL3 SLC5A6 H4C4 CRACR2B ETF1 GCH1 FTHL17 GPSM1 TSPAN13 TPD52 SLC7A6 TMEM121 SEC24D SF3B4 EXOC6B SLC35B3 NUCB1 SMIM12 CCR1 PABIR3 FCRL2 ALCAM SERPINE2 TYW1B
